Paper: PMC8831510
Source: Rummagene, which extracts columns of genes from supplementary tables. Genes are given as human symbols even where the study used another organism, and not in the table's order.

Column: 41598_2022_Article_6204.nxml--Target_genes
Caption: genes in the jejunum. The primers of the selected genes are described in Table **3**  Primers used for quantitative real-time PCRCLDN1CLDN5JAM2OCLDTJP1GAPDHTBP
Genes (6): TJP1 CLDN5 TBP CLDN1 GAPDH JAM2
